Gene lists read by software from the paper's tables and supplementary files (Rummagene). Names were converted to human gene symbols, whatever the organism studied; row order is not kept.

Genes (21): ITGA5, CD209, SLC1A5, SDK1, KLHL21, AGO2, RNF181, NHERF1, SPIDR, SERPINI1, SUMF2, SOD3, ACSS1, SDR16C5, NT5DC2, ZFAND2A, MVP, SLC27A4, GRAMD2A, SFRP5, MAFF
Column: srep40005.nxml--Gene_name
Caption: that mapped near (30 kb or less) to the subset of DE ncRNA loci (**Table 5**)  Protein-encoding genes that map near (30 kb) to the subset of 12 differentially expressed ncRNAs (HIGH vs LOW pigs)CH242-15C8.2CH242-227G20.3PCYT1BCU468594.10CPSF1SLC39A4FBXL6ADCK5TMEM249ENSSSCG00000018090MT-ATP6MT-ND6MT-COX2MT-ND5MT-COX1MT-ND3MT-CYTBMT-ATP8MT-COX3MT-ND1MT-ND4MT-ND4LIFIH1RNASELTMP-SLA-5 and TMP-CH242-74M17.4

Genes (16): MT-ND4, MT-ND5, MT-ND1, FBXL6, CATSPERQ, PCYT1B, SLC39A4, MT-ATP8, RNASEL, MT-ND6, IFIH1, ADCK5, MT-ND4L, MT-ATP6, CPSF1, MT-ND3
Column: srep40005.nxml--Non-coding_RNA

Genes (1130): TPP1, MKNK2, MYL1, WDR18, PIK3R6, TNFAIP1, SS18L2, BANP, ABCC8, MEDAG, C1orf56, ZNF646, SQSTM1, POC5, GREB1L, EMP3, TRAP1, GDPGP1, SELENON, SLC38A3, HLA-DMA, WDR4, CD34, WDR41, ZMIZ1, CALML6, TENT5B, SERP1, LONRF3, MXD3, TMEM106A, RBP4, RAB30, PFKM, CD3E, DNAJA3, DLD, GZF1, ACAP1, ACAT1, RTN4, ITGAL, UBC, NPC2, POLG, ITPKC, ABCD1, NUMBL, PRKRA, POPDC3, SEMA6C, ILF3, PLAAT1, NPC1, TMEM259, GNAZ, IL15, AOC3, CD8A, PINX1, SOWAHB, SLC38A12, AACS, LMNB2, AP2A1, RAPSN, BCL3, IQCC, UNC45B, ABHD2, HADH, TRIM6, EFHD2, CSRNP1, PPP1R15A, PTPRC, NMT1, SLC29A1, TBC1D25, PSMB9, METRNL, CYB5R1, HMGA1, THOP1, TIMP2, SLC37A1, CTBP2, AK1, PSMD2, SBNO2, GORASP2, CD79B, TAX1BP3, GK, SF3B4, YIPF2, MIGA2, SEPTIN9, TNIP1, IL17RA, FOXP4, MTARC2, ACOT4, UBE3D, TC2N, FAM222B, ESYT1, CD72, FUT4, CYBB, GUCY1B1, SERPINH1, TMED9, ACP2, RAD9A, ACKR1, ADGRA3, CCT3, TNFRSF1A, ABTB3, THAP11, CHFR, PMM2, ARHGAP1, CLEC16A, SH2B1, EPDR1, QTRT1, PGD, NUCB1, GYS1, ACTN1, EHD2, VPS37B, KLHL33, POPDC1, PLOD1, NCOA2, SLC22A3, LRRN1, HSP90AB1, C9orf40, APBB2, TMED4, G6PD, PGAM1, RAD23A, DNAH10, REXO4, IGFBP4, YWHAH, RBM42, TRMT1, RAP1GDS1, SOCS7, FAM162A, DUSP2, GMPR, HSPBP1, CTSB, CCR5, MANF, RELA, ZNF48, C1QTNF7, MAN2B2, PSMB8, PSTPIP2, CDC23, GSE1, POLD1, TCIRG1, SIK3, DEDD2, COLGALT1, PPP3CB, LAMB2, UQCRFS1, CLPTM1, PWWP3B, AGA, RGS18, HSPA2, LYPLAL1, RETSAT, SAMD14, HMSD, YIF1A, PRRC2A, ADAMTS1, FH, TDRD7, RDH5, MEF2D, AFDN, CDC42BPG, CTSA, PFKL, LRPAP1, MED27, BEX1, FLNB, BRD4, MTMR11, PRPF8, HSP90AA1, HCFC1, TTLL4, HSD17B14, MAGEB5, PDIA4, CIZ1, DOT1L, CES1, TXNRD1, TCEANC, H2AX, MARCHF2, TSPAN6, TMEM186, FZR1, BTG1, AHNAK, HMGCR, SLC16A5, ACACA, MAP3K6, MT-ATP6, AP1M1, UNC5A, ITGA5, FHIP1A, OSMR, ART4, CERS4, SCAF4, DMAC2L, POLR1A, PLK3, IRGQ, PPP1R1B, LETM1, L2HGDH, NCK2, RNF167, GYPC, GADL1, AMPD1, SHROOM1, TLR1, PNPLA2, ICMT, TBCD, BCORL1, BATF2, GLTP, CARNS1, RUBCNL, NKIRAS1, EDF1, CABLES2, RETREG2, STAT3, PLIN1, PRMT1, GDF11, NPRL3, TRIM8, R3HDM4, MLF1, NIBAN2, SEMA4G, PGF, DEDD, ANPEP, HNMT, SSR1, SEMA4D, ARHGEF6, TBL1XR1, PTGIS, CCDC86, TAF6L, PTGER2, SH3BP2, TTC9, SLC22A23, UBD, AHCY, TMEM214, OAZ2, ZFPM2, CKS2, FAM193A, C2CD3, STRN4, PPP6C, SDR16C5, FNDC5, RBM19, RNF40, SH3GL1, EPB41L4A, PPP6R1, EGFLAM, COLGALT2, PCYOX1, RWDD3, PRDX4, TMEM126B, ZBTB7B, GNB3, GRAMD1A, SRM, RRP1B, SUMF2, CTU1, B4GALT5, ACSS1, HMGN3, SRP68, PPP2R1A, PRKCSH, HDLBP, RNF130, RAB11FIP3, BAIAP2, PHF23, PBX3, MAP10, OAS1, DNAJB6, MTMR14, FOXN3, NCLN, TRIM63, DNPEP, SCUBE1, NTF4, CALCR, HYAL2, RRP8, SOD3, HEATR1, PDPN, UBB, ARMC5, TM6SF1, SLC25A1, TP53BP2, MCCC2, PIGC, AMPD3, SFRP5, SUN2, CAPN11, RASGRP3, FLNC, AEBP1, TEAD3, CSNK2A2, ANGPTL1, KCNH2, ABCF3, PRR5L, IMPA2, FAM53B, MSRB3, HOXD8, SEMA3F, NELFB, SLC25A17, DYNLL1, PLXNB1, ITGA8, WASHC1, RAVER1, PLCB2, CCDC124, MAP4, TRAPPC9, MLLT1, IPO4, NAT10, SLC39A3, PRELID1, TXNDC12, INTS5, BCAR1, ZRANB1, SPTSSA, TACC2, CHORDC1, GTF3C4, MMP19, NCOR1, CDCA7L, S100A11, COL5A1, FAM180A, CFB, CLSTN3, PKHD1L1, TRAF4, NCALD, CDIPT, CACNB3, SLC39A1, PELO, ADM2, TTPAL, JOSD1, MTHFD1L, MAFF, RIPPLY1, P4HA2, CIDEA, FBL, KDELR1, RGP1, PTX3, CPSF1, TMEM187, RNF181, LENG9, AAGAB, EXT2, SLC35B4, GBP1, NPLOC4, ABCG2, CNTFR, TUBG1, WIZ, AGPAT1, TUBGCP6, CIITA, UCP3, TFRC, KLRK1, AGPAT4, DUSP19, HTT, CTC1, MED15, C2CD2L, PHKB, FBLIM1, GPAT3, MED25, RALGDS, TDRD10, TMEM115, DBNL, FDXACB1, ZSCAN20, ACVRL1, CARS1, CSNK1D, FADD, NUP62, THAP4, IGFBP5, MS4A2, ZFYVE26, GPR146, ACLY, MVP, HOXB6, WDR82, ARFGAP3, FAH, IGF1R, BDKRB2, CHADL, PRICKLE3, SLC15A4, SUFU, SMIM8, TELO2, GPR21, SH2B2, ADGRG5, CRYAB, LRRC3B, SERPINI1, EBNA1BP2, LRRC14, TEK, INTS11, MOB3A, XCR1, HK1, NUP42, LRRC41, CD151, FAM217B, DUSP28, DIAPH1, RNF214, PPM1J, PI4KA, CCNK, ELAC2, ITGB3, SULT1C4, RABGAP1L, SIX2, BHLHE41, CARM1, DNMBP, TSPAN13, LSMEM1, SPIDR, REEP2, TECPR1, WFDC1, HSP90B1, SMYD5, SLC7A7, ZSCAN31, KLHL31, MLX, H2BC21, HCN3, TPM2, FARSA, FBXO9, CRTC2, MICALL1, SLCO2A1, GPA33, MSS51, GDF9, RABIF, KAT7, PDGFRL, SLC1A5, CDC42EP1, MED29, POLL, SLC27A4, ANXA2, CENPV, AGT, FBP2, ZKSCAN1, TRIM27, TGIF1, PPARG, CFL1, CCM2, HCN4, TBC1D17, HSPB1, RALA, BAG6, MSANTD3, APLP2, ATP5MC3, NHERF1, CAMKK1, TOR1A, MAZ, LIPE, PXDC1, COXFA4, NACC1, GPR108, SQOR, NUP214, AQP3, MYH6, ZAP70, MAN2A1, PHC1, HOXB7, ATN1, SLC4A4, SPATA24, ZFP36, VPS26C, COMT, BOP1, FAM161B, SLC35A2, RASSF5, CYB5R3, TRIB3, NDUFB5, TUBB4B, URGCP, FBXO40, TIMP1, FAM216A, ITGA3, TFG, NPY1R, ADM5, NHSL3, NTMT2, KIFAP3, SCN2B, NFS1, HSF1, TLL2, MSL3, GDAP2, SLC25A39, ZNF777, SPTLC2, ZNF526, DDX19A, ANAPC5, NOP14, MAFK, NDUFV2, TRAM2, TPI1, FLOT2, XK, DERL1, MAP1S, MTX1, PDIA6, STK26, REEP6, PHYHD1, STEAP4, RXRG, SIN3B, CLUH, CBY1, RFFL, KLHL40, KLB, RASGEF1A, LIPC, OTUD5, ATP6V1G2, CIC, STAC3, AP2M1, MLST8, BAG1, HIGD2A, MYCBPAP, SBF1, MPEG1, INO80D, EMILIN3, SNAP29, COX6C, RGS14, AVL9, HEYL, LGI1, PFKFB1, GDI2, SGMS2, KLHL6, TKFC, SAMD4B, ITGB5, MAP4K4, CALR, COL11A2, KMT5A, TGM2, AMOT, NSDHL, PLCXD2, BRAF, ITM2A, GULP1, CA9, THRB, ATP6V0C, AGO2, KAT6A, KAT2A, TERF1, WBP2, EHHADH, ADGRF5, RNF7, KLHDC4, CSF1, NDUFS5, RRP12, VIM, FGD2, TMEM132A, ZFAND2A, ECE2, MTOR, PHF12, CHST12, EFCC1, EP400, GRWD1, NFKB2, SLC66A1, SLC7A1, GRN, LRP4, AQP4, TGM1, ZNF598, ISG20L2, AAR2, ST13, ERBB2, CCL23, PLAAT3, MPPED2, GUCD1, GPD1, MYH9, LMAN2, MTSS2, MFSD11, MMP15, PLCL1, ECH1, EIF2B4, DENND2B, STXBP6, NQO1, CDKN2C, CIDEC, USP10, LY9, PRAF2, RALY, MBOAT7, UGP2, ORAI1, ACE2, GPAT2, UBA7, CHERP, BMP5, TBC1D10C, APOO, TROAP, KCNK1, POMT1, TMEM63B, ST3GAL1, BAIAP2L2, LMNA, ABR, SETD1A, CLIP2, NELFE, MYBBP1A, CDNF, SLC35E2B, SYNE3, ABCF1, MYOD1, RAB5C, MYO19, ITIH3, COPS4, KCNC3, OLFML2B, TRAF2, ASB18, SLC5A6, GTF2IRD1, FOSL2, GRAMD2A, PSEN1, SMPD1, CLDN1, KCNQ5, CREB3L1, LRP11, SLC26A6, GK5, OSBPL5, ANO6, DHCR7, ZDHHC18, EIF3D, OXSM, RCSD1, LCOR, ITGB7, NTN4, THSD4, RCC2, CD209, CTSW, VAT1, RASGRP2, YJU2B, CNPPD1, RGL1, ROR1, TLCD1, JMJD6, UBIAD1, LDHA, GRIP2, THBS2, GNA13, HS3ST5, ZFP92, MSH2, NDUFS4, ATP5PO, LRRC59, RPRD1A, NREP, ESYT2, MYOC, KLHL21, LAMC1, ADA, MCCC1, WDR62, PPP1R3B, DUSP10, BAG3, OAS2, SKIC2, LXN, PPIA, ANXA11, SETD1B, MAP4K1, BACE2, CNOT6L, SLC35F6, SUSD1, MED28, SDK1, TCP1, EIF2B3, MT1X, PDHB, GCC1, SLC35E3, TMEM38A, FOXJ1, IFT27, CLEC2D, VDAC1, ZNF180, CHID1, FUT1, FASN, BAP1, SHLD2, PCBP1, RAMP2, USF3, MEN1, GNA12, KIAA0513, TALDO1, DHX32, LZTR1, PPRC1, EXOSC4, CSNK1G2, PIN1, SSRP1, NT5DC2, NOP2, SLC7A2, FBRS, S100A10, WDR20, FOXK1, ECM1, GYG1, ZBTB9, AAMDC, EXTL1, ARMCX6, COL4A2, ACKR2, AKAP8L, CERS2, PARD6G, RPS19BP1, TPPP3, WIPF2, SNED1, ATP5F1A, TMEM185A, XBP1, TSPO, GLT8D2, PER1, JAM3, CHCHD4, DDX56, SBK1, CFAP126, SACS, KCNN3, SF3B2, SEC61A1, SLCO3A1, PLXDC1, SACK1G, GGA3, FHIP2B, MGRN1, MAP2K2, MED16, RPUSD4, TOMM7, ARHGEF19, ATP5MK, GFRA2, SHISA5, PHC2, GPRASP3, CHIC1, MBNL3, FGF12, TKT, DNAH11, EP300, CEBPA, OXA1L, NRG4, PPP2R5D, SERTAD4, TES, BMP1, SOCS2, ELMOD3, RASGEF1B, AGAP3, TPM1, SPON1, LIMK1, KIAA1328, ATP13A1, TRAF3, BLTP3A, AGTRAP, ELL2, CALM3, FAS, RBM38, MYH1, MIEF1, PARD3, SASH3, PPL, SCD, PLAC8, MYL11, TBC1D20, ALOX5, ACO1, WIPF3, ADCY5, UBA1, POLR3D, POU2F1, KCNT1, FLYWCH2, ZNF396, SYT2, BCL2L13, NOSTRIN, MASP1, RFX1, GASK1B, PHKA1, DECR1, TLR3, SART1, LRRC8B, STEAP3, TMEM184B, SDC4, SEMA6A, PPP1R9B, LITAF, ACTG1, RNF19B, HELZ, SLC41A1, CTSH, GNPAT, FKBP4, PRR14, GFPT2, SIAH2, EDNRA, FITM2, SDHC, AMMECR1L, PTPRK, PRSS36, FGD6, ADHFE1, SHISA2, FAM149A, ST7, BYSL, CYP4B1, RUNX1, SLC25A12, TIMM50, PQBP1, KCNH6, HINT2, ZDHHC9, RRAS, PKM, SEC31A, HMBOX1, HYOU1, ABTB2, LRRC8A, MAMLD1, MRPL4, ATCAY, SMARCB1, SH3PXD2A, CBR3, GPM6B, ZNF691, SND1, GGA1, SNTB1, PGK1, SLC25A22, NARF, TTC7A, LTBR, PIP5K1A, ELAVL1, MSC, SYCE2, CNOT12, PGM3, CMPK2, TSC2, TBC1D22A, CTNNA1, DEF8, GAS2L1, TMEM182, CD14, SLC43A2, CD63, E2F4, CHKA, DOLK, CNPY3, AATF, MT-ND2, ABCG1, COX7B, MAOA, ALPK1, DAZAP1, INKA2, DHRS11, FUT2, PPARD, ADCY9, SMIM11, ALG3, TNFRSF11B, SLC25A45, MARCHF6, ZSWIM4, TSPAN17, LRP5, EMC1, TBKBP1, ARMC2, COX5A, RIPOR1, SF1, JUNB, STX4, ZNF655, TLN1, PFKP, HIVEP1, TRIM62, SYMPK, MUL1, FOXK2, ZPR1, DGAT1, PPP1R13B, MT-ND6, SEC13, DUSP23, PDK2, ANKRD11, AUP1, HSPH1, ATP5PD, ME1, TEX2, SLC16A1, SFRP1, TPD52, COL4A1, SMG5, GLMP, CUX1, SNX30, FLT3, MICU1, TOMM40, DGCR8, DIP2C, MIDN, JAML, GAN, MAMDC2, C1orf210, ARHGAP23
Column: srep40005-s1.xlsx-Table_S1_-_Genes_DE-Unnamed_1
Caption: Supplementary Information

Genes (90): TIMP1, CD209, PRR5L, JUNB, CLSTN3, C1orf210, STAT3, PIN1, MPEG1, HK1, SCN2B, SFRP5, GFPT2, SPIDR, PRAF2, SLC27A4, KLRK1, RDH5, LITAF, MVP, FLT3, SUMF2, SOWAHB, SEPTIN9, FASN, GNAZ, GRAMD2A, NT5DC2, LIPC, TRIB3, ACKR1, SEMA4G, SERPINI1, PTX3, RUNX1, BCL3, ITIH3, ZAP70, CREB3L1, HSPB1, KLHL40, NHSL3, PLCXD2, CD8A, RBP4, SDK1, TROAP, SYT2, SLC43A2, SNED1, TLCD1, RNF181, CCR5, SACK1G, GREB1L, CTSW, NHERF1, MIDN, ACSS1, KLHL21, JAML, SLC25A22, SDR16C5, CIDEC, QTRT1, MAFF, AHNAK, ZFP36, CSF1, SUSD1, TRIM63, SH3BP2, EFHD2, PLIN1, ANGPTL1, AMPD3, AGO2, ABTB2, CNTFR, ZFAND2A, SOD3, ZNF396, PPP1R3B, IGFBP4, GPAT2, CEBPA, ITGA5, CES1, SLC1A5, CD3E
Column: srep40005-s1.xlsx-Table_S3_-_Genes_p_0_01_Fc_1_5-Unnamed_1
Caption: Supplementary Information

Paper: PMC5307323
